Gene lists read by software from the paper's tables and supplementary files (Rummagene). Names were converted to human gene symbols, whatever the organism studied; row order is not kept.

Genes (6): GAPDH, SPATA22, MND1, ACR, PPIA, GAPDHS
Column: 1477-7827-11-42.pdf-2-Gene; 1477-7827-11-42.nxml--Gene
Caption: Reverse transcription and subsequent RT-qPCR was performed as previously described [**1**]  Primer sequencesMND1SPATA22GAPDHSACRGAPDHPPIA

Paper: PMC3664614
